Source: Rummagene, which extracts columns of genes from supplementary tables. Genes are given as human symbols even where the study used another organism, and not in the table's order.

Genes (6): F5 F3 F7 F2 ATP5PF F8
Column: pharmaceutics-16-00866.nxml-Table_4-Formulation_Code; pharmaceutics-16-00866.nxml-Table_5-Formulation_Code

Paper: PMC11279461
